Gene lists read by software from the paper's tables and supplementary files (Rummagene). Names were converted to human gene symbols, whatever the organism studied; row order is not kept.

Genes (821): GREB1, LOXL4, GANC, HOXA7, EXOC3L4, CHD4, TLR1, CD2, DNHD1, ALMS1, BMP8A, ZNF28, MCPH1, ATPSCKMT, MYO18B, FNDC7, USP42, DLGAP5, OR52R1, TXLNB, TH, CAND2, PJA2, TBC1D30, CYP2D6, KRTAP10-12, ZNF585A, TMEM278, SNAI1, DCTN4, OR2A5, LTF, SETD9, MUS81, LIAT1, SDR42E1, CWF19L1, SH2D3C, RGPD3, AKNA, TRUB1, RESP18, OR2J2, DPP10, TTN, CDPF1, OR7E24, RRBP1, ZNF695, LIMK2, C6orf52, PTPRA, ADCY3, CENPF, AURKA, BCL2L10, ELAPOR1, PSMG4, ABCA12, ZNF707, AGXT2, ADAT1, FIG4, KLHDC7A, HERC1, KRTAP4-12, CCT6B, SERPINA10, OR5H2, TTC21A, MRPL53, TIMMDC1, WRAP53, BRCA1, CPAMD8, NFATC4, CABP2, NID2, PALLD, PROB1, EXOC6, MRGPRX3, SMTN, HSD3B7, MOGS, MYEOV, SRGN, IL34, OR2L2, ITGAE, FCRLA, COLEC11, MPPE1, MPRIP, EXPH5, SPINK2, CKAP2L, EFS, SCNN1A, IMMT, USPL1, GUCY2D, SCGB1D2, CDH12, HELZ2, WFS1, CLEC2D, FANCA, ARHGAP9, APOBEC3H, MYOM1, TAS2R9, PLXNA4, CACNA1S, KIR3DL2, FHAD1, TRMO, DTNA, NECAB2, CPED1, SERHL2, SEMA4B, GPR179, TEP1, KRT40, GPC1, TGOLN2, MEAK7, SLC38A7, PSG2, ASPG, GPR151, CCRL2, MYH9, ZNF665, TYW3, EVC2, CYP4A22, ACOT1, MSX2, LAMB4, AP4B1, ADGRE1, ANKRD36B, TSPYL1, DNAH5, LYSMD4, F2, VPS33B, COL6A5, RRM2, CD48, SIRPB1, VWA3A, PLEC, SLC35G5, GPR35, ZC3H12D, CD300LD, RSPH4A, KIF6, PDCD1LG2, TRIM65, TTLL5, CLEC1A, SOD3, F13B, CYFIP1, MIMS2, LOXHD1, PCNX4, MINDY4, NR5A1, SPATA19, MUC4, CORO7, TARS3, PLEKHM2, APBB2, SERPINA5, EMID1, NISCH, PRX, ZBTB42, NAT8, DDX60L, G6PC2, DCLRE1A, RAI1, IRAG2, TAS2R5, PACS2, WDR27, MMS22L, KLK14, HERC6, GUCA2A, DCDC2, MTA1, TTC31, FHDC1, PLCB2, PRAMEF6, CPM, SYNE2, SRRM2, CFH, AIP, ZNF222, ADCK2, TCHP, GNLY, STOX1, OR4K15, KRTAP4-7, IVL, APLF, ADGRF5, PATJ, SLC28A2, NUDT6, GPR135, SPEN, EGF, IL6ST, ARL2, CXCR6, SASS6, PTPRT, TG, GLI3, TRAF3, ZNF804A, COQ7, ITPR3, F5, PLIN4, CALCR, PKDREJ, PXDNL, SLC44A3, TBC1D2, PODN, SPRR2D, CDK11A, ZNF283, ATOSA, C6orf132, ALX4, CD300LF, DHX57, MYLK3, CR1, HLA-DPA1, SLC44A1, PCLO, E2F2, GTPBP3, TMED5, C5orf46, LONRF2, SERPINA6, MTTP, BPIFB1, MBIP, PARP10, TAS2R43, TKFC, ZNF23, SLC24A1, RAB17, OR13C5, SPATA20, ENAM, PREP, OR13C8, MYO1C, CACNA1B, SPAG6, ZBP1, FAM131C, HEXD, TNN, CLCN2, IFITM2, ZNF519, CPT1B, TNFRSF10A, CAPSL, CRYZ, ABCA6, SPATA18, ANKRD31, ABCG8, BSN, CCDC18, CLCNKB, CHMP1A, PWP2, ZNF142, RTKN2, VSTM4, ISM2, OR2W3, WWOX, ZNF607, PALD1, EPS15, FLNB, MRTFA, ZNF646, PTPRR, TTLL10, CAPN11, ANKRD65, SPEF2, SALL3, ZFHX3, LPP, FMC1-LUC7L2, PCMT1, RNF213, PRAMEF13, NBAS, RHBDF2, FCRL5, RTEL1, TAS2R20, BLZF1, OR52W1, ZC2HC1C, MORC1, TNFSF13, CD1E, CFAP57, MTMR6, GPR88, KRTAP4-8, PKN1, EXD3, KRTAP4-11, TSPAN18, HES4, DYNC2LI1, SETX, SNED1, IL33R, P2RY2, ERC1, SIGLEC8, THEMIS2, LRIG1, PIGR, PTPRJ, PLA2G4B, CCNI2, MYLK, ARRDC4, PRAM1, LAMP3, FOXRED2, ENPP1, ZYG11A, IRF7, SULT1C4, FBXO25, DNAAF11, GIP, ARHGEF38, ATL2, DUOXA2, APC2, CAPN3, OTOGL, ELMO3, C8orf74, NOLC1, SPATS1, VAV2, FAM187B, MACC1, TRPM8, EVPLL, TMC3, LRP8, CTU2, NFKBID, OR51S1, SAXO1, CD300LG, CIMIP2C, RFPL2, STARD3, TGM4, LEPR, CLEC10A, WDFY4, CNOT12, OR1S1, RNASE9, CDC42BPG, EXOC3L1, PODXL, VSIG10, OR5M10, ATP5IF1, POC5, PEMT, CACNA1H, SPINK6, PRSS50, SPTBN5, CCDC175, SCAPER, PLPPR3, SHQ1, GSTT2, ANKLE1, TBC1D32, DRD3, PRSS53, CILP, NSFL1C, CMYA5, RRP7A, PLCB4, PCDHGA3, PHF21A, FAM90A1, PRB2, RIT1, MMRN2, SLC2A9, ACOT11, CALCOCO2, POLG2, PPP1R3A, VNN1, GC, ITGA7, DCAF12, DHRS4, GLB1, ZFHX2, PLEKHG5, GARIN5B, PTX4, LAMA1, ECHS1, KHNYN, NEK9, C5, POTEI, EVPL, RP1L1, DZIP1L, LUZP2, OR51B4, FREM2, CNTNAP3, FCRLB, DRC7, THEMIS, RNF135, FHIP2A, DSG1, FBXW8, SYT16, DNAH14, ZNF502, SMCO2, KIAA0408, STK36, ZSCAN29, OR10H5, RPP38, PLAAT5, CCDC54, HRNR, ACOT4, TRIM7, OR1B1, SIRAL2, ANP32D, KRT71, IL37, PCDHGA10, ITM2C, NUFIP1, BTLA, UTP6, ZBED4, RAD51AP2, SLC45A2, PLEKHG4, WDR90, CEP55, LMLN, VSX1, TBC1D13, SAMD15, TMEM238, MRC2, PRDM7, TBC1D10C, NLRP6, ABCC12, CCDC171, SLC60A1, TEKTIP1, SPARCL1, ZNF701, ATP10D, DUSP15, RAD21L1, ATG10, TRAPPC10, TRMT13, MYDGF, HSD17B14, MINK1, WDR4, COQ2, KIF15, LYRM4, SERPINB10, ACAN, USP24, USP45, KRTAP4-9, PLSCR3, PRRT3, KRT39, CDON, ATXN2, ZNF831, HYDIN, NRG1, LBX2, TMEM231, PGBD1, CDH4, RPS6KA2, CER1, CBR4, ARHGEF16, CDKN1B, PSG8, PPP1R15A, SLC9C2, SACK1B, IP6K3, DNAH12, PBXIP1, TATDN2, TARBP1, IL17RD, PRR4, OSBPL10, IFNL1, NELL1, AGAP1, LBR, C7orf25, B9D1, CHSY3, EYS, CARNS1, CNTRL, ZC3H11D, FAM178B, NEB, SLC39A4, FAIM, DUSP29, DCST1, PTPN12, TACC2, ZNF839, NAA38, FBN3, RFTN1, DHDH, APOB, OR2T8, L3HYPDH, FRK, LILRA3, TTBK2, CRYBB3, CES4A, C4BPA, ABCC11, GPR158, KIR3DL3, THAP9, WSCD2, FHL5, APOL3, PCDHB11, TAS2R42, ALK, TCP11L2, AFG2B, P2RX3, LIMCH1, LRP11, WNT16, YTHDC2, DLAT, IFI16, APIP, LRP4, ERI2, C4orf17, DUS3L, CCDC102B, HK2, CLEC3B, TMEM216, RHOT2, ZNF782, LAMB3, TAS2R50, RAET1E, EPS8L3, UNC5C, MYH4, ELAVL4, MZF1, LETMD1, NAPEPLD, FBXW9, DNAAF8, COL6A6, PCDHB6, RNF223, KIF24, DISP3, VWF, MESP1, ZSCAN31, ATP23, TSNARE1, ACSM6, TMEM158, DUOX2, LLGL2, CYBRD1, TNS2, TESPA1, SERPINA1, MST1R, FYCO1, IL10RB, RGS11, ZNF628, OR1A2, SLC25A39, NIN, FBLN2, IZUMO1, GATM, BRME1, ZNF616, MCCC1, MINDY1, SCEL, TMPRSS11B, KRT13, CRELD2, ZNF48, CST9, LRRC36, CDH7, RTP4, APOF, KLF2, OAF, PLEKHO2, ACP4, TAS2R4, IGFN1, RPS6KL1, TP53BP1, FXYD5, FAM177B, APOL1, MYH15, SELP, TOPAZ1, SPATA31F1, SLC30A9, SPRN, SUPT20H, EFHB, PILRA, MYH8, SCNN1D, ZNF233, ITGAX, CPPED1, NWD1, BDNF, ZNF24, COMMD3-BMI1, ZNF264, SERTAD1, TMX4, ARHGAP42, ADAM8, OR2G2, CELSR1, SLCO1B3, LRIT1, MRPS7, DGKZ, DOCK10, RLIG1, USP17L2, USP40, SFTPB, EME1, TBC1D4, ZNF263, STRC, FRMPD2, KRT1, OR2L3, PKD1, ADAMTS8, FLG, ABRAXAS1, ELF1, ZNF860, NLRC5, CLSPN, VWA2, TENT5B, CDAN1, RADIL, LPCAT3, CX3CR1, HEATR1, KRT3, CTSH, PLA2G4C, RGMA, VWDE, COL11A1, DEFB127, ANKRD27, TECTA, TEKTL1, KRT27, DNAJC6, IFT80, LAMC3, AGT, HMGXB4, GALNT5, CNTN2, CFTR, OLFM2, DDX51, IRF2BP2, LSG1, ULK4, HMCN1, PBX1, CUBN, AGMAT, ATAD3B, MBD3L5, ZNF778, IFT74, APOBEC3F, OR5M11, SULT6B1, C6orf118, TGM3, MAP1A, PYROXD2, KRT4, MASP2, PABPC4L, ABCA1, ZG16, RTTN, RSPO2, UNC13D, SMPD1, ZZEF1, KLHL40, RPUSD4, CRIP3, PSG3, KNL1, GPATCH1, CHCT1, KDM4D, DNAH11, PAK5, LRRC37A3, CEP295, GRB14, OTOF, TAF1B, NPHS1, C1orf94, CWH43, OR56B4, ZNF311, TIMELESS, PPL, HHLA2, SMARCAD1, KRTAP19-4, DHX58, RTN3, PCNT
Column: mmc2.xlsx-SupplementalTable1A-GeneSymbol
Caption: disease-relevant cell lines and tissues collected from individuals representing diverse ancestries (Workflow Figure 1A, **Table S1**)  Table S1Table S1A. Peptide Ancestry Informative Markers, Related to Figure 1 and STAR methods. Column headers denote the following ProteinAccession_pAIM: Refseq protein accession and missense substitution and amino acid position encoded by the nonsynonymous single-nucleotide variant encoding pAIM, SNP-ID: chromosome and genomic loci (hg19), GeneSymbol: Gene name, rsID: reference SNP, VAR_Position: amino acid and position of the reference and variant, AF-African: pAIM allele frequency in African reference populations (1000 Genomes Project), AF-European: pAIM allele frequency in European reference populations (1000 Genomes Project), AF-EastAsian: pAIM allele frequency in East Asian reference populations (1000 genomes project), SIFT-D: YES = SIFT score for rsID is predicted to be deleterious by the Variant Effect Predictor tool (Ensembl), PROVEAN-D: YES = PROVEAN score is predicted to be deleterious by the Variant Effect Predictor tool (Ensembl), PolyPhenHVAR = D: YES = PolyPhenHVAR score is predicted to be deleterious by the Variant Effect Predictor tool (Ensembl), Clinical_Significance (CLINVAR): clinical significance for rsID (CLINVAR/ Variant Effect Predictor tool), Trait (CLINVAR): clinical trait correlating with rsID (CLINVAR/ Variant Effect Predictor tool), HS: heterozygosity of the subpopulation, HT: heterozygosity of the total population, FST: fixation indexTable S1B. Peptide Ancestry Informative Markers—Functional enrichment analyses (metascape.org), Related to Figure 1 and STAR methods

Paper: PMC8753123
